Paper: PMC6312402 (part 5 of 14)
Source: Rummagene, which extracts columns of genes from supplementary tables. Genes are given as human symbols even where the study used another organism, and not in the table's order.

Column: elife-41460-supp2.xlsx-GEEX_1-GeneID
Caption: in most cases more than 90% of bEXOmiRs were recovered upon EV fraction sequencing (**Supplementary file 2**)  Data from all sublibrary screens with bEXOmiR recovery rates
Genes (2297): TEAD1, NIFK, ZNF479, FEZF2, FOXE1, ZNF787, ZNF729, KLF9, SF3B6, RAN, ZNF800, NFKBIZ, RBM26, ZNF469, DROSHA, KCNH3, KLF8, UTP18, TBX20, TBC1D10B, RPL6, EBNA1BP2, ARHGEF2, UPF3A, SATB1, MTREX, DEPDC7, RHOXF1, FOXP2, ZNF445, H1-8, GZF1, KCNH1, HNRNPH3, ARGFX, SKI, ZNF280D, RIMOC1, RBM17, NANOS1, POU5F1B, IRX3, UBN1, ZFP69, ZNF493, LRFN5, ZNF81, ZNF235, EIF4H, ZNF286A, ASAP1, TEX15, MED13, ADAT1, FOXP4, HLX, DHX38, RBMY1A1, CDX1, MED18, TLE6, KHDRBS3, ZNF501, HOXA10, ELAVL4, H3C12, MIER2, CIZ1, ZNF25, KIAA1549, EXOSC8, SUPT3H, PHF1, STAM, PCDH1, FGFBP1, HNRNPA1L2, AKTIP, TBX18, HES3, ZNF3, RBMX, ZNF544, TOP3B, ZNF322, ANKRD10, TEAD2, TRMT5, KLF3, FAM32A, HABP4, EIF1AY, ESRP1, DMAP1, ZNF682, LRRC47, HEXIM2, ZFP62, RAPGEF6, DOHH, NKX6-2, TIPARP, ZNF541, LCORL, CSTF2T, RPL22L1, RCOR1, ZNF749, ZC3H13, ZNF550, H1-10, PLXNB1, BMAL2, PRPF38B, MBD1, KIF3C, BICD1, ZNF526, ZNF703, PARP14, IVL, HNRNPR, ZFPM1, ZNF628, ZHX3, CIAO1, RPL29, TRMT10A, ZNF385C, ZNF768, EXOSC5, ZC3HAV1, SOWAHB, TGIF2LX, ONECUT2, EBF3, RGS7, CREG1, SF3A2, EIF4E2, ZFP90, PRPF6, RBMS3, VGLL1, NKX2-5, SOX18, LHX4, KHDC4, RAB11A, ZNF197, ZNF616, BCL9L, ZNF490, EFCAB6, CHURC1, SAP18, HOXA2, SLC2A4RG, ZNF507, TRPC5, TFAP2B, IGF2BP2, TRMT1L, RRP36, EEPD1, EBF2, THUMPD1, GPATCH3, TIGD7, DDX47, RALY, MIXL1, ZC3H10, SPIB, ACAP3, KRTAP5-9, TMEM121B, HOXD3, GABPB2, GABPA, KLF13, VAX2, EVX1, H2AJ, TBX15, SMARCAL1, SIM2, PRPF39, ZNF157, ZNF177, H2AP, ZNF547, CPEB4, OLIG3, RYBP, ZNF543, STAT2, ZNF84, FXR2, RPL26, NOC2L, FOXD3, H1-4, POU6F2, ZNF347, ZNF558, CEACAM16, WBP4, DLX6, RRP9, VGLL2, NFYA, SREK1IP1, SAMD4B, MAFG, FOXJ1, PAIP1, IFIH1, EGR3, TRUB2, AGO1, PBX3, RBFOX1, DICER1, PRR12, ZNF319, TEP1, HOXB8, MXD4, RNPC3, CHAMP1, ANKRD22, RPL39L, TCEA3, ZFR2, KRABD3, ZHX2, SRXN1, TRMT61A, PARPBP, ZNF677, ZNF18, CDCA7L, FIZ1, SP8, RBPMS, ZBED3, POLR2J2, LSM2, RBM3, PARN, LARP4, MBD5, TAF5L, ARID1B, UTP20, NPAS2, HES2, PABPC1L, ZNF575, SHQ1, PRDM1, BOLA2B, KHDRBS2, ZNF208, YEATS2, TADA3, SNIP1, DZIP1L, CENPS, ZNF280A, BBX, MEIS3, MAGED1, PBX2, ZNF600, HIVEP3, LSM8, NAB1, ZNF831, PALD1, TBPL2, ZNF678, CEBPZ, GTF3C6, PRDM12, SNRNP27, NOP56, HR, ETV3, SMYD3, TAF3, KDM5C, TCEAL7, HDAC11, ZHX1, ANKRD54, MED10, EIF3L, RRP7A, SRBD1, ZNF653, RBMY1J, ZNF283, BNC2, ELF5, ZNF841, BRF1, FOXP1, ZNF174, TOE1, MSX2, ZNF711, MAEL, ZBTB2, ZNF593, TNP2, TIGD1, MRTO4, POGZ, RPF1, ZNF415, ACD, TCF23, MED16, TFIP11, ATMIN, KIF22, ZNF80, TCEA2, TSN, RBM19, MIER1, ZNF75A, SCML4, CLIP2, LENEP, SART3, ADAP1, TAF4B, ZNF589, DHX58, SLC22A17, TSHZ2, ZNF20, H1-2, SMYD1, EIF4E3, ZNF141, JMJD6, ABTB3, LCOR, LHX8, SPATA13, THAP8, ZNF214, ZNF843, SRRT, ID3, ZNF511, CTNNBIP1, SORBS2, ZNF382, PABPC3, ZNF383, ZNF274, ABLIM3, CHRAC1, ZNF652, IRF6, RNMT, ETV7, ZNF397, VCAN, GLIS3, PDCD6IP, ZNF629, GATAD2B, OSTF1, TMPO, AHDC1, ZNF630, ZBTB7B, ZNF100, HOXA1, CHD1L, FOXN4, PHF3, MEIS2, ZNF136, H2BC5, ARL6IP4, ZNF566, ZNF503, ESRRB, EFTUD2, ZBED2, TRPV6, TCEAL8, ZNF267, ANKRD11, EIF2B3, RPS4Y1, ZNF101, CPSF6, ALKBH8, DDX46, TARS3, KIF13A, ANKRD33B, BICC1, KMT5B, ZNF250, DNMT3L, EVI2B, RBM38, PPFIBP1, NYNRIN, RBPJL, SRSF11, CCDC81, TDRD9, TAF6L, ZNF681, GTF2IRD2, THUMPD3, ZNF175, EXOSC1, KCNH5, SLC9C1, HOXC5, CST1, TAF8, ZNF556, CREBZF, TFAP2C, BAZ2A, MED11, NFIB, ZBTB41, ZFP36L2, ZNF32, PRPF40A, PHF8, MTF2, ZNF155, ZNF773, BRF2, ZNF713, ZNF334, LSM1, ZNF570, ZNF256, ZNF263, SERTAD3, THAP9, ZNF491, NOVA2, ZNF839, DMRT2, EIF4ENIF1, TTF2, GTF3C5, TIGD2, MED4, TADA2B, ZC3H8, SKOR1, ERCC6L2, FGF22, BPTF, ELL3, DNAJC6, ESS2, ZNF750, SMG5, RBM48, SP110, MED28, ECD, IGF2BP3, WDR36, ZNF574, NFAT5, ADNP2, SPZ1, ATXN1, ADAD2, AGO4, ZNF714, CENPT, KAZALD1, ZNF169, SRSF9, MSGN1, IFT54, NCBP2, ZNF44, SP140L, ZNF45, PRDM5, HOXC6, MED31, ELP5, CENPK, ZNF805, ZNF483, ZNF471, ZNF350, CCDC71, LRCH4, ZNF234, EXPH5, NKX2-4, ATOH1, ZNF35, PER3, NSMCE3, LARP1B, KLF5, ZSCAN25, ZNF341, SLC4A1AP, NR4A1, TCF7, NSUN5, GNL2, LSG1, UTP14A, TIGD6, RBM10, ZNF410, ATF7IP, ZNF827, RFX6, ZMAT1, ZNF587, PHF5A, CPSF4L, HOXA3, FOXE3, ZNF706, MRI1, PRKRIP1, ZKSCAN7, LIMD1, MTA1, TBX10, TBX1, ZNF366, YBX1, FAM171A2, HIVEP2, SEMA4A, THOC2, PAIP2B, SOX17, DKC1, ASCC1, ZNF181, TRNAU1AP, TERF2IP, FAM170A, PHC3, DBX2, MTA2, EIF1AX, EIF3I, SP2, ZNF569, RBM11, AHRR, PCDHB13, SOX8, ZC3H3, REXO4, ZNF532, ZNF418, PABPC1L2B, ANKRD34B, ZNF674, SF1, PRDM15, HELQ, PAXBP1, TFAP2D, ZBP1, HIRIP3, ZNF772, GPR155, APOBEC3F, RAPGEF5, ANKRD55, ARID3C, FBN1, EIF1B, PHAX, MED8, HNRNPCL1, ABI2, ZFP36L1, ASH2L, CTCFL, ZNF148, ZNF721, RBM22, IRF2BP1, SLX1B, KDM4D, RASSF7, RO60, BATF, ZNF444, MCM9, ETV3L, ZNF785, ZNF518B, ZKSCAN4, BANF2, BORCS8, RBMY1D, ZFP91, SCRT2, RWDD4, UTP25, CPSF7, SHOX, ZBED4, RBM47, GLI4, VIRMA, ZFAT, LSM10, ZBTB6, ANKRD35, ZNF428, ZNF683, ZNF461, KATNBL1, ZDHHC11, ZNF184, AHCTF1, RBM4B, PRPF18, ARID2, ZC3H14, ZNF98, LYAR, ZBTB32, SALL1, ZNF577, PHF2, ZNF221, NOP10, PUS7L, ZNF496, LMX1B, TCF7L1, NR6A1, RAB27A, NAF1, ALX3, LEO1, ZBTB39, ZNF93, TNRC6A, KMT5A, ZNF778, GCFC2, FOXB1, MED9, DNASE1L3, ZNF433, TNRC6B, ZBTB44, YTHDC2, RAX, POP7, RAD54L2, GLIS1, PDCL2, DHX34, EIF3G, CRAMP1, SYT7, ZNF546, RBM18, RBM20, RBM12, ZNF354B, ZBTB24, TOX, RGS11, CBFA2T2, NOP9, ZXDB, DPH2, HNRNPA1, LARP7, CSDC2, NOM1, MYOCD, BARX1, AIMP1, CPEB1, SP100, HES5, LRFN1, RBMY1B, MYOG, NFKBIL1, WWTR1, ZNF676, SLX1A, PTOV1, SSBP4, GRM6, RORC, DUSP5, SACK1B, ZNF227, ZRSR2, UBP1, ZNF660, SF3B5, NSUN6, TCF19, ATN1, MED14, CITED1, ZBTB49, HOXA6, MAFA, ZNF618, NHLH2, TCF4, SNRNP48, ZNF513, U2AF1L4, POLDIP3, HMGB3, C14orf39, ZNF667, DDX21, ZBTB48, FOXR2, TAS2R20, GRHL1, ZNF28, ZSCAN12, BTD, ZNF304, RBM23, RSF1, BOLA2, ANKRD45, NCKAP1L, MCMDC2, OSR1, PBDC1, SETD2, LARP4B, ZNF33B, POLR3E, SNRNP35, SOX14, MLXIPL, CTPS1, SIX5, TCEAL3, CSTF2, MED25, CNOT3, CSTF1, AGO2, FOXR1, DUSP29, ZNF408, ZNF462, CREB5, MED12, HOXC9, ZNF821, ZNF804A, ASAP3, SAMD4A, TCERG1, PLXND1, MCOLN3, TNRC18, ARID3A, UBN2, ZNF578, NR2C2, RRP1, ARID3B, ZNF705G, SOX3, SKIDA1, FOXB2, RBM46, PABPN1, PHOX2A, CHMP4C, ZNF648, ISX, NEO1, POU3F2, ZNF655, HNRNPUL1, CNOT6, RSL1D1, ZNF789, NOVA1, KCMF1, HELZ, ZNF625, KLF12, HOXB2, VPS4B, LIN54, ZNF404, HES7, CIAO3, AP5Z1, FOXD4L3, FAM153A, ZNF581, NOTO, CDX4, PUF60, NAB2, EMG1, ZNF517, THAP1, ZNF391, ANKRD1, ZNF565, CDCA7, PRDM6, ZNF425, THAP4, GBX2, COPS4, NFRKB, DCAF6, ZNF57, IKZF5, FOXO6, TCEAL5, SDCBP, ANKAR, ZNF317, FOXD4L5, DENR, PITX1, ELF3, RBAK, SKOR2, ZNF451, PNMA1, ZFP30, KLF11, MAP1S, EXOSC10, ZNF7, FOXF1, IRX4, SNRNP40, EIF3CL, HCFC2, RLF, ZNF688, ZNF358, FOXD4L1, CCDC59, ZNF248, ZBTB45, TRMT13, VAMP7, ZNF586, LARP6, DEAF1, BACC1, TCF15, PEDS1, BHLHE41, GSC2, RAVER1, PLEKHG6, ZCRB1, RAB35, SF3B3, FTSJ3, NKX2-3, OTOP3, HOXD8, RBFOX2, PARP12, RCAN1, TRIP13, EIF3E, ZNF780B, EIF4EBP3, ATP6V0A1, CWC15, PIWIL1, ADNP, EHF, MDFIC, ZNF211, TRUB1, H2BC26, PAIP2, UTP4, ZNF746, TULP3, TCEANC, TBXT, NRG1, LSM11, ZSCAN23, SIRT6, ZNF582, ZBTB18, SATB2, SUN1, U2AF1, PURG, ZNF675, TBC1D10A, BUD31, ZNF776, ZNF536, POU4F2, DGCR8, MTPN, CPXCR1, ZKSCAN5, GNL3, RP9, ZSCAN32, NFATC4, SNRPB, EXOSC4, BARHL2, EBF1, ZNF689, TRIP4, ZNF594, LSM7, WDR12, ZNF107, SETMAR, CELF1, ZNF140, ZNF623, ZKSCAN2, LBX1, IRF9, DAZ4, KCNH8, POU3F3, ZBTB35, MSX1, SMARCD2, GMEB1, PLXNC1, EVX2, HOXD12, JMJD4, TAF9B, L3MBTL2, ZNF138, E2F6, DRGX, LMCD1, ZNF442, ERCC6L, ZNF326, BYSL, EIF1AD, SNRNP70, VGLL4, ZSCAN1, ANKS3, SOHLH2, DVL2, DUSP28, MECP2, ZCCHC8, NEMF, BTF3L4, IRF2BP2, EMX2, FGF18, HLA-DRB5, CST2, BASP1, PQBP1, H2AC25, NSMCE4A, STX5, MESP2, ZNF407, GCM1, TBPL1, APOBEC2, PPFIBP2, ANKZF1, FOXD2, RGS9, PNRC1, ZNF717, MAML3, SNRPG, TBC1D10C, ZNF709, SURF6, CENPW, LGR4, DHX33, SLBP, TRMT11, HOXD4, GPN1, ZFP3, ZNF212, ZBTB25, PRDM7, NHLH1, ETV2, VRTN, AGO3, TICAM1, NELFCD, SP7, PRIMPOL, ZNF852, ORC1, HIVEP1, HNRNPM, MAK16, ZNF506, ZNF337, ANKRD16, ZBTB4, HOXD1, SLC29A3, TUT4, SNRPB2, MPHOSPH10, ZNF423, ESX1, POT1, ARHGAP22, EEF1D, DPRX, ZNF207, MZF1, KDM4A, H4C8, TEKT1, INO80, EYA3, RPL9, GEMIN6, NUFIP1, MCRS1, ZNF133, MEAF6, SCAND3, ZNF649, EIF4EBP2, MED27, TGFB1I1, SAV1, CGGBP1, MED21, ZNF417, IRF7, LHX6, ZNF239, ZNF37A, HENMT1, MBD3L1, SFSWAP, NFIL3, ZFP41, BAZ2B, ZNF680, CXXC1, DNTTIP1, TANC2, PHF10, SAP30, POP4, ZNF765, GTF2F1, KLF16, TIGD3, ZNF429, MKX, ALYREF, NOL6, FOXP3, HIF3A, ZC3H18, TARBP1, MND1, ABCF3, RFC2, KCNH4, ZNF875, USF3, TEKT4, PUSL1, RBM4, FOXJ3, NOL10, ZNF320, ZNF16, ZNF576, ZNF555, ZNF354C, JMJD1C, UBTF, MRGBP, FOXH1, CREBL2, TRPC3, NOBOX, RIOX2, ANKRD33, MED13L, GDF11, PKHD1L1, ZNF213, HOPX, DIS3L, ZIC4, BHLHA9, FIGLA, DRAP1, ZNF142, PTPN20, LMO4, ZBTB43, PRDM2, ANKRD44, ZNF19, TUT1, GATAD1, SCAF8, FOXC2, DDX17, SNAPC3, YAF2, HMX1, CCNL2, PGBD1, ZSCAN22, SLC22A3, FUBP3, DDX25, NRARP, JDP2, TEAD3, ZNF205, ZFP2, ASCL2, CACTIN, KLF2, ZNF467, DEPDC4, SCAPER, ASXL1, BHLHE40, ZNF780A, SCAF1, SNAPC5, NOCT, ZNF813, MED24, DMRT1, NUFIP2, ZNF300, CNOT9, ZNF180, SRRM2, RRS1, EPC1, ZFX, DDX24, OVOL2, ATL1, CASZ1, GBX1, EXOSC3, NPAS1, PWP1, ELOA, FOXL1, GEMIN8, EGR2, ZNF438, HOXB7, GTF2IRD2B, ZNF395, DNAAF10, ZNF697, ZNF430, PIR, ABLIM1, ZNF431, SOX5, SNRPN, ZNF596, ZNF17, SERTAD2, ATF7IP2, TCF24, ZNF43, HEY1, CDC40, SRSF5, SUPT7L, CUX2, ZNF669, RNPS1, SSBP2, RFX8, RBM12B, NR1D2, FOXD4, ACRBP, ZNF605, JRKL, CPSF2, ZNF440, KIF4B, HDX, ZNF282, CEBPE, TFAP4, NACC1, DTD1, RBM45, HOXB6, ZNF74, ZNF200, MBNL3, EXOSC7, ZKSCAN3, NKX6-3, PKNOX2, ZNF277, ZNF672, RBPMS2, ZNF275, GTF3C2, NMD3, SYTL4, SCML1, EXOSC6, TRIM16, HMX2, ZNF597, ZNF568, TSG101, ARID5A, ZBTB1, POU2F3, HBS1L, FANK1, CDH16, ZNF426, SAP30L, UTF1, FBL, PKNOX1, ZMAT2, ANKS1B, SRSF6, ZNF624, ZNF287, ZNF799, EIF2D, COPS3, ZNF460, RELL2, ZNF12, ZBTB34, DEPDC1B, GTF2E2, CELF4, ZNF284, RBM44, PHF21B, ZNF281, DDX55, RFC3, HOXB5, GEN1, RBM6, SNAPC4, SOS2, PRRX2, OTP, ZNF606, SLC29A2, PHF6, ZNF567, ZNF33A, HOXC8, NFYB, SMARCD3, C9orf43, ZNF189, NOP53, SIX2, FOXK1, ZNF554, USF2, SMAD1, HP1BP3, HNRNPA2B1, FUBP1, NANOGNB, DHX35, WDR83, TINF2, RBM42, ZMIZ1, SSH1, KLF10, CIRBP, ZNF777, ANKRD17, RMI2, ZXDC, TBX6, RBM43, HGS, VSX1, MED29, GTF3A, RFXAP, SMN1, PHF20, PITX2, KRABD2, ZNF695, ZNF254, ZBED1, ZNF549, GTF3C1, CENPH, TAF1B, GTF3C4, CEP104, ZNF134, FOXJ2, RSRC1, NOP2, SPEM1, KRI1, STRBP, ZNF182, KDM5A, ZCCHC17, ZSCAN10, ZNF530, YAP1, FOXI2, TIGD5, RFX2, SMG6, ZBTB46, QARS1, MRTFB, SOHLH1, EXOSC2, TIGD4, SLC38A4, ZNF705D, EID2, H1-7, ZNF845, SRA1, HDGFL2, HMX3, CWF19L1, ZNF671, LARP1, APLP2, ZNF747, ZNF230, KLF1, ASCL1, POLR1E, NPM3, TAF7L, TDG, PRB3, RBM28, ZNF14, COIL, FRMD5, ZNF510, HES6, ELL2, HSFY1, BATF2, ABT1, ZNF367, GEMIN7, RHOXF2B, RBMS1, FOXK2, ZNF704, TCEAL4, ZNF584, BMAL1, ZNF524, ZFHX2, ZNF439, DCP2, FAN1, ZBTB22, THAP6, CITED4, ZNF365, EIF5AL1, HELT, HGH1, GTF3C3, ZNF468, INSM1, UTP6, RPAP1, ZNF486, ZBTB12, MTHFSD, BRWD1, GSX1, HOXA4, THAP10, HOXB3, YEATS4, ZFP82, SOX7, ZNF432, ZNF76, SWAP70, ZNF266, PTBP2, ANKRD6, LBH, SOX6, KDM3A, ZNF419, SCAND1, HMGXB3, IRF2, ELAVL3, GTF2A1, ZNF592, ASCL3, ZNF610, ZNF621, ATOH8, SARNP, ZNF514, SCML2, RRN3, SUB1, FOSL2, PTBP3, ZNF551, DDX27, TFEC, ZNF512B, TBX21, METTL8, ZNF774, EMX1, ZNF641, GRHL3, TLE2, MAGOH, KRTAP9-9, HOXA7, GNAT3, ZNF260, ZNF311, RPL7L1, ZCCHC9, SOX13, SKIC8, NUP210L, CWC22, ZNF816, SOWAHD, TSC22D2, ALX4, MYRFL, KLF17, HOXC12, KRTAP5-1, ZNF687, UPF3B, ZIC1, HAT1, CTIF, RBMY1F, YTHDC1, ZNF707, ZNF225, ARID5B, EIF2B1, RBM41, ZNF302, RCOR2, MTA3, EIF3D, RHOXF2, CYTL1, TOX3, ZNF154, NFE2L3, BRD7, ZNF775, FOXQ1, PITX3, ZNF70, DEPDC5, YY1, DEPDC1, REM2, ELOA2, RPP30, ZFP1, SUSD2, DVL3, ZNF783, IRX1, RFXANK, SETBP1, HOXD9, SPIC, HIC2, GATA5, RFX3, ZNF441, THAP2, TCF20, ZNF561, ZNF664, HTR5A, NFATC2, TLE3, NKX2-8, ZNF354A, ZNF268, GIN1, ORC4, RFX4, XPO5, NFE2, NAA16, ANKHD1-EIF4EBP3, ZNF528, NTN3, ZNF480, ZNF449, PAX1, RRP12, NXF3, ZSCAN21, ANKHD1, TMEM131L, ZNF77, CREBRF, GEMIN2, MSC, POU5F2, TBL1Y, ZFP14, HMG20A, EIF3H, GSC, ZNF106, SALL3, RWDD2B, ZBTB14, DDX60, ZNF30, KRABD5, ZNF280C, IL10RA, DMRTC1B, BHLHE23, ENTREP1, DDX41, POLR1F, MXD3, ANKRD42, ZNF764, BHLHE22, ZNF662, TCFL5, ZNF572, TGIF2, MYRF, NOL4, HNRNPL, LRRC2, MEF2D, ARX, AEBP2, DDX50, KMT5C, ZNF233, ZNF620, RBMS2, TOP3A, MYPOP, DDX56, SRSF1, H4C16, ZBTB10, HELZ2, MAP6, CNOT7, NSA2, KDM3B, ZNF296, HOXC10, ZNF346, MYBBP1A, NTN1, RSPH4A, MDP1, ZFP57, NMI, FIBIN, SKIC2, EIF6, RAB11B, GRHL2, ZNF22, ZUP1, EID3, TMEM235, TSHZ1, RAB27B, OAS3, FOXD4L4, TCEANC2, ZFP37, THAP3, ZNF585A, ZSCAN2, ASF1B, TSPYL1, HEXIM1, RBM27, SRSF4, MED19, ZNF285, LMO3, ZDHHC19, HSF5, PAPOLG, H3C13, ZNF552, VENTX, ZBTB20, SP5, SNRPD1, TEAD4, ZNF548, SLF1, HINFP, ZNF540, ZNF579, NRL, ZBTB7C, APOBEC3B, ZMAT4, ZMYM4, AKNA, PRPF38A, HNRNPAB, PRPF40B, SOX30, SHANK3, CPEB3, RTF1, PRICKLE1, EAF1, LRRC63, DSCAM, ZNF343, ZNF79, FMR1, PROX2, MYT1L, ZMAT5, RPL27A, SSU72, FEM1C, TNS4, ELF2, ZNF41, METTL24, REPIN1, TOX2, CMTM7, BCL6B, ZNF791, TAF4, GRWD1, RPS19BP1, DIP2B, RCAN3, NFKBIE, ZNF829, ZIC5, HELB, MACROH2A2, HSFY2, SIGIRR, NCBP1, ZNF684, DCDC2, PHF12, DMRTA2, PRDM14, CC2D1A, ZBTB21, TANK, H1-6, ZNF559, VEZF1, TGIF1, DDX51, HOXA5, SRF, NIP7, MSL2, DZIP1, CXCL6, RAG2, ZNF226, TSNAX, ZNF132, CPEB2, ZNF571, MAZ, MIS18BP1, ZSCAN5A, SALL2, PLXNA1, IKZF2, ONECUT3, DIAPH1, AGGF1, NKX1-2, SIX6, ZNF71, PDCD7, PAPOLB, RPRD1A, BCORL1, ZNF484, ZNF224, SRSF7, DND1, ZNF257, P3H4, CXXC5, SIM1, SMAD5, NKX3-1, GATA2, PRDM9, VAX1, LSM5, ALX1, SUGP2, TCEAL2, ZIM3, ZNF500, TFDP3, ZNF253, ZNF792, ZNF786, STOX1, PRDM4, ZNF48, ZNF114, CFAP20, EGR1, ZNF613, SUGP1, DIDO1, ZNF823, NRBF2, TEF, PNRC2, DMRTB1, ADARB1, HAND2, BNC1, ZNF691, ILF2, EEF1B2, ZNF770, MBNL1, SP140, POU2F1, ZNF560, DCTN1, MRFAP1L1, NFIX, DHX57, ZNF710, CARHSP1, BARHL1, ZNF75D, ZNF562, TPRX1, ZSCAN31, ZNF396, PABPN1L, KDM8, ZKSCAN8, NKX2-6, ZNF454, NKRF, OIP5, ZBTB7A, SRCAP, ST18, EYA4, DISP3, ORC5, PTPRQ, ZNF599, PLEK2, PTRHD1, ZNF99, DMBX1, ZNF573, ZNF654, QRICH1, RNASEH2A, RFX1, ZNF705A, MIER3, ZNF324, LDB2, CPSF3, FEZF1, EXOSC9, GSX2, DDX53, RECQL, ZNF619, ZNF385A, USF1, HMGN4, SNRPA1, ZC3H4, LRRFIP1, ZFP42, ZNF705B, ZBTB33, BZW2, RIGI, ZNF69, TNP1, TAF13, OSR2, POU3F4, RWDD1, AGRN, ZNF414, DPPA5, ZNF529, SNRPF, ORC6, RNASE6, JARID2, AARSD1, ZNF527, SPDEF, ZNF583, ANKRA2, ZNF766, ZNF292, MTF1, YY2, KRR1, TLX2, CASKIN1, VPS72, RBBP5, LZTR1, SSX5, H3-4, H1-1, WNT9B, POP5, NARF, ASCL4, SSX7, BSX, SP4, CAMTA2, FOXN2, TRMT10B, MYNN, H4C11, GPATCH1, GPBP1, MIF4GD, ZSCAN4, ZNF837, ZNF699, ZNF335, CELF6, PAX4, ELP4, TRANK1, H1-0, ZNF362, PRM3, WDR46, ZNF614, SACK1G, DHX40, TRERF1, MSANTD4, SORBS3, SPNS3, DBX1, ZXDA, ZRANB2, MAGOHB, ZNF91, UTP3, LHX9, ZNF135, ANKRD46, ZNF273, TAX1BP3, ZNF219, MSH5, ZNF835, PRDM13, H1-5, ZNF638, NAT10, BRD9, POU4F3, ZNF644, FOXD1, DLX4, MED30, SSBP3, ERI3, ZFHX4, THAP11, NELFB, ZNF626, TRAFD1, ZNF665, CSDE1, ZNF26, ZNF534, DDX43, PAK1IP1, RPA4, GON4L, DNASE1L2, PKHD1, ZBTB11, ANKRD49, PREX1, ANKRD7, ZNF90, ZNF34, ZNF716, TRMT2A, ZNF700, ZNF333, FOXM1, GMEB2, ZGLP1, HMGN2, ZNF385D, POLR3C, SMARCA1, SPTBN5, KLF15, ZBTB47, ZNF516, ZNF808, FERD3L, MESP1, WIZ, ZIK1, TSPYL4, LBX2, RAX2, RBM14, ZNF446, MDFI, CIRSR, BPNT1, INSM2, IMPACT, PLXNA4, PRR3, MYEF2, ZNF782, CELF5, ZNF627, PROX1, ZNF860, ZNF784, UNCX, ZC3H6, HHEX, ZNF276, PDCD2, GAR1, DUXA, MYF6, MED15, MYF5, TANC1, MRO, TULP1, ADGRA1, POU3F1, ZNF124, MED22, ZNF793, ELOF1, TBX2, MYT1, NFIC, ZNF215, ZNF730, IKZF4, LDB1, ZNF836, RIPPLY1, TCF21, ABRA, REXO1, NAP1L4, RFX5, FRG1, TRA2A, PGP, THOC3, ZNF23, KATNAL1, ZNF416, SAFB2, GTF2IRD1, DEPTOR, SNAPC2, ASH1L, MED12L, ZNF639, ZNF580, TBX19, LEUTX, SALL4, LHX3, PRDM8, GCM2, ZFR, ZNF701, WASL, ZSCAN29, SPATA7, H2BW1, SNAPC1, TFAP2E, RPF2, RBMX2, TNIP1, ZNF474, ZNF385B, DDX59, KLF7, NANOS2, ZSCAN5B, ZSCAN30, EOMES, VGLL3, ZNF92, CELF3, DMRT3, HOXB13, PUM1, NLRC3, TLE5, ARHGEF10L, ZNF615, CEBPD, ZNF470, TCEAL1, TOX4, ZNF771, BACH1, TAF1C, DMRTC2, PRM2, PDX1, CREM, DACH2, SMARCD1, SUDS3, PABPC5, GTF2A1L, H3C15, SRSF12, ZNF519, EN1, DNAAF9, ZZZ3, NPM2, ZNF564, LSM4, ZNF251, ZNF557, PTPRCAP, ZNF329, ZNF222, CNGA1, RAPGEF3, ZNF878, ZNF232, ZNF804B, ZBTB26, PTF1A, CELF2, PLXNA3, ZNF143, ANKEF1, TAF1A, RALA, DBR1, SIN3B, VEPH1, SIX3, GLIS2, IRX5, ISY1, EBF4, ZBTB37, ZNF318, ZNF195, IGHMBP2, ZFP92, TENT2, SLC26A3, SP6, PLEK, ZC3H11A, SRY, ZNF223, EIF3J, RFX7, RPP40, TRA2B, NAT14, ZNF160, CTR9, EIF2S2, NPAS3, BDP1, LIN28A, GTF2A2, GLYR1, PAWR, HOXB4, MED23, GEMIN5, ZNF83, BRMS1L, EGR4, MED7, MIDEAS, MACC1, FGD1, ZNF585B, DMRTA1, ZNF345, SMAD9, MXI1, KASH5, VTA1, ZNF398, ZSCAN9, ZNF611, RBMXL2, POU6F1, THAP7, SMPD3, GEMIN4, MED6, RBMY1E, IRF5, AIRE, TBX4, ZNF740, CDKN2AIP, SHISA8, BACH2, TBR1, GPATCH8, ZNF736, H4C3, MED26, ZNF485, DAZ1, SOX12, NFIA, BOLL, ZCCHC13, BCOR, SUN3, SERTAD1, TGIF2LY, ESF1, HMGB4, SSX3, ZIM2, SLTM, MEF2A, HOXD10, FEM1A, MED20, KANSL1L, DNTTIP2, NLE1, ZNF420, SCAF4, NLRC5, GTF2H2, SPI1, ELAVL2, HSFX1, MED17, POU2F2, TRPV2, ZNF679, TOR1AIP1, ZNF512, TGS1, BOD1L1, ZNF790, HES4, SETDB2, ZNF165, ZNF394, HAVCR1, PRB4, SRRM1, IRX6, RAVER2, ZSCAN16, YKT6, FOXN1, SIX1, EIF3C, ASCL5, SRSF10, ZBTB38, METTL3, ZNF121, ZNF763, ZFP28, IRX2, RPL21, CLOCK, FOXS1, RRP1B
